Paper: PMC5374547 (part 4 of 5)
Gene lists read by software from the paper's tables and supplementary files (Rummagene). Names were converted to human gene symbols, whatever the organism studied; row order is not kept.

Column: 12859_2017_1467_MOESM1_ESM.xlsx-Module-specific-Unnamed_1
Genes (1821): AAGAB, ABCA1, ABCB1, ABHD12, ABHD17C, ABHD6, ABI3BP, ACKR3, ACO1, ACSBG1, ACSL1, ACSL4, ACSM5, ACSS2, ACTG1, ACVR1C, ACVR2A, ACVRL1, ADAM33, ADAMTS1, ADAMTS14, ADAMTS18, ADAMTS3, ADAMTS5, ADAMTS9, ADAMTSL4, ADD1, ADD3, ADGRA2, ADGRB3, ADGRD1, ADGRF5, ADGRL2, ADGRL3, ADGRL4, ADH1B, ADH4, ADH5, ADIPOQ, ADIPOR1, ADM, ADM2, ADNP, ADPRH, ADRA1B, ADRB1, ADRB2, ADRB3, ADSS2, AFAP1L1, AFF1, AFTPH, AGMO, AGO4, AGPAT2, AHCY, AHNAK, AIFM1, AIFM2, AK3, AKAP12, AKAP19, AKAP7, ALAD, ALDH18A1, ALDH1A1, ALDH1A2, ALKAL2, AMMECR1, AMOTL1, AMOTL2, AMT, ANAPC7, ANGPT1, ANGPTL1, ANGPTL2, ANGPTL5, ANGPTL7, ANK2, ANKDD1A, ANKMY2, ANKRD22, ANKRD29, ANKRD53, ANLN, ANO3, ANO6, ANTXR2, AOC3, AOX1, AP1AR, AP1S1, AP1S3, APCDD1, APH1A, AQP1, ARAP3, ARF1, ARF3, ARFIP2, ARHGAP10, ARHGAP11A, ARHGAP20, ARHGAP21, ARHGAP23, ARHGAP24, ARHGAP31, ARHGAP39, ARHGAP42, ARHGAP6, ARHGEF10, ARHGEF15, ARHGEF4, ARHGEF40, ARHGEF6, ARHGEF7, ARID4A, ARID5B, ARL3, ARL4A, ARRB1, ARRDC3, ARRDC4, ASB1, ASF1B, ASPNAT, ATAD2, ATG14, ATOH8, ATP1A2, ATP1B2, ATP2B4, ATP5IF1, ATP6AP1, ATP6V1G1, ATP8B1, ATP8B4, ATXN1L, ATXN3, AUNIP, AURKA, AVPR1A, AVPR2, B3GALT1, B3GALT2, B4GALT3, B4GALT6, BACH2, BAIAP2L1, BCL2L2, BCL6, BCL9, BDNF, BHLHE41, BHMT2, BICDL1, BIRC5, BLCAP, BLTP1, BMP2, BMP3, BMP6, BMP8A, BMPER, BMPR2, BNIP2, BOC, BPNT1, BRCC3, BRIP1, BSPRY, BTBD7, BTNL9, BUB3, BZW1, C10orf90, C14orf180, C19orf12, C1QTNF1, C1QTNF6, C1QTNF7, C1QTNF9, C1orf74, C21orf58, C22orf39, C2CD2, C2orf15, C6, C6orf120, CA3, CABLES2, CACFD1, CACHD1, CACNB3, CACYBP, CADM2, CADM3, CALB2, CALCOCO1, CALD1, CALN1, CAMK2N2, CANT1, CARD14, CARD6, CASQ2, CAST, CAT, CAV1, CAV2, CAVIN1, CAVIN2, CBX2, CBX3, CBX4, CBX6, CBX7, CCDC120, CCDC141, CCDC152, CCDC178, CCDC3, CCDC50, CCDC69, CCDC71L, CCDC80, CCDC82, CCDC85A, CCL16, CCM2L, CCN4, CCNA2, CCNB1, CCND2, CCNDBP1, CCNE1, CCNE2, CCNF, CD209, CD2AP, CD300LG, CD302, CD34, CD36, CD93, CD99L2, CDADC1, CDC14B, CDC42EP2, CDC42SE1, CDC6, CDC7, CDCA4, CDCA5, CDCA8, CDH13, CDH23, CDH5, CDK1, CDKN1C, CDO1, CDS1, CDT1, CEBPA, CELF2, CELSR3, CEMIP, CENPA, CENPF, CENPK, CENPL, CENPU, CEP55, CEP68, CEP85L, CERS2, CERT1, CES2, CFL2, CHL1, CHRDL1, CHST3, CHST7, CILP2, CIT, CITED2, CKAP2L, CKAP4, CLASP1, CLCN4, CLCN6, CLDN11, CLDN19, CLDN5, CLEC1A, CLEC5A, CLIC2, CLIC5, CLIP4, CLMP, CLSPN, CLVS1, CLXN, CNIH2, CNKSR2, CNN1, CNRIP1, CNTFR, COBLL1, COG2, COL10A1, COL11A1, COL1A1, COL24A1, COL3A1, COL6A6, COLGALT2, COPA, COQ8A, CORIN, CORO2A, CORO2B, CPEB1, CPED1, CPM, CPNE8, CRACD, CRB3, CREB5, CREBL2, CREBRF, CRHBP, CRIM1, CRTAC1, CRTAP, CRY2, CRYBG3, CSDE1, CSF1, CSGALNACT1, CSRNP1, CSTF3, CTDSP2, CTIF, CTTNBP2, CTXN1, CUBN, CX3CL1, CXCL12, CXCL14, CXCL2, CXCR2, CYB561, CYB5R3, CYBRD1, CYGB, CYP26B1, CYP2U1, CYP3A4, CYP46A1, CYRIA, CYTH3, CYYR1, CZIB, DAAM2, DAB2, DAB2IP, DACT2, DARS2, DBNDD1, DBX2, DCAF13, DCAF7, DCN, DCP1A, DCTPP1, DCUN1D3, DDIT4L, DDR1, DDX3X, DEFB132, DENND2C, DENND5A, DENND5B, DEPDC1, DEPDC1B, DEPP1, DES, DGAT2, DHDDS, DHRS12, DHTKD1, DHX34, DIABLO, DIAPH2, DIAPH3, DIP2C, DIPK1A, DIPK2B, DIXDC1, DLC1, DLG3, DLGAP2, DLL1, DLL4, DLST, DMRT2, DMRT3, DMTN, DMXL1, DNAAF9, DNAJB4, DNAJC18, DNAJC27, DNER, DNMT3A, DOC2B, DOCK4, DOCK9, DOLPP1, DOP1B, DORIP1, DPM2, DPT, DPY19L2, DPYD, DPYSL2, DSE, DSEL, DSG1, DSN1, DST, DTL, DTX1, DUSP1, DUSP3, DYNC1I1, DYNC1LI2, E2F1, E2F3, E2F5, E2F7, E2F8, EAF1, EBF1, EBF2, EBF3, ECE2, ECHDC1, ECHDC3, ECM2, ECT2, EDA, EDN3, EDNRB, EEA1, EEIG1, EEPD1, EFCAB14, EFEMP1, EFNA3, EFNA4, EFNB1, EFNB2, EGFLAM, EGFR, EGR2, EGR3, EHBP1, EHD2, EIF2AK1, EIF4E3, EIF4EBP2, ELAVL1, ELAVL2, ELK3, ELMOD3, EMCN, EME1, EMILIN2, EMP1, EMX2, ENPP6, ENTPD7, ENY2, EOGT, EPAS1, EPB41L2, EPB41L4B, EPDR1, EPHA2, EPHA4, EPHB1, EPM2A, EPN3, EPS15, EPS8, ERAP1, ERBB3, ERG, ERICH4, ERVFRD-1, ESAM, ESCO2, ESM1, ESR2, ESRP1, ESRP2, ESYT1, ETS1, ETS2, EVI5, EZH1, EZR, F3, F8, FAM107A, FAM110A, FAM110D, FAM111B, FAM135A, FAM13A, FAM13C, FAM149A, FAM168B, FAM171A1, FAM180B, FAM219B, FAM228A, FAM241B, FAM43A, FAM76A, FAM89A, FANCA, FANCD2, FANCF, FANCI, FAS, FAT2, FAT4, FAXDC2, FBLN2, FBLN5, FBN2, FBXL17, FBXL19, FBXL3, FBXL5, FBXO17, FBXO31, FBXO33, FBXO40, FBXO45, FBXO46, FBXW7, FEN1, FERMT2, FEZ1, FGD4, FGF1, FGF2, FGF7, FGF9, FGL2, FHIP2A, FHL1, FHL5, FHOD3, FIGN, FILIP1, FKBP4, FLI1, FLNC, FLRT2, FLT1, FLVCR1, FMNL2, FMO2, FN1, FNDC4, FNDC5, FNIP2, FOS, FOSB, FOXM1, FOXN2, FOXN3, FOXO1, FOXO4, FOXP2, FOXP3, FOXRED2, FREM1, FRMD1, FRMD3, FRMD4A, FRMPD4, FRY, FSTL1, FUS, FXYD3, FXYD6, FYCO1, FYRD1, FZD4, FZD5, GAB3, GABARAPL1, GABRA2, GABRE, GALNT1, GALNT15, GALNT7, GALNT8, GALR1, GARRE1, GAS1, GATA3, GATA6, GCNT4, GCOM1, GDF10, GDF5, GDPD5, GEMIN7, GFAP, GFOD1, GFRA2, GHR, GID4, GIMAP4, GIMAP5, GIMAP6, GIMAP8, GINS1, GINS2, GIPC2, GIT2, GJB2, GLDN, GLYAT, GLYCTK, GNAI1, GNAL, GNE, GNG2, GOLM1, GOLT1B, GON7, GPAM, GPAT3, GPD1, GPER1, GPIHBP1, GPLD1, GPM6A, GPR12, GPR146, GPR17, GPR68, GPRASP1, GPRASP2, GPRC5A, GPRC5B, GPRIN1, GPX3, GRHL2, GRIA1, GRIA4, GRID1, GRIN2B, GRK3, GRK5, GRM4, GRM7, GRM8, GSK3A, GSKIP, GSTM5, GTSE1, GUCY1A1, GYG2, GYPC, GYPE, GYS2, H2AX, H6PD, HABP4, HADH, HADHA, HAGHL, HAND2, HAPLN1, HAS3, HBEGF, HBP1, HCAR2, HCAR3, HCFC2, HCN1, HDAC4, HDGF, HEPACAM, HEPN1, HFM1, HGF, HID1, HIF3A, HIPK3, HJURP, HLF, HM13, HMGA1, HMGB3, HMGN1, HMMR, HNRNPA2B1, HNRNPAB, HNRNPC, HNRNPF, HNRNPU, HOGA1, HOOK3, HOXA10, HOXA3, HOXA4, HOXA7, HOXA9, HOXC11, HOXC13, HPRT1, HPSE2, HRCT1, HS3ST4, HSD17B11, HSD17B13, HSF2BP, HSPA12A, HSPA12B, HSPA5, HSPB6, HSPB7, HTR2A, HTR4, HYAL1, HYCC1, IBSP, ID1, ID4, IFNGR1, IFT22, IGF1, IGSF1, IGSF10, IHO1, IKZF4, IL15RA, IL17D, IL33, ILDR1, IMMP2L, INHBA, INHBB, INKA2, INMT, INPP5A, INPP5K, INSYN2B, INTS14, IPPK, IQGAP3, IQSEC1, IQSEC3, IRAK2, IRS2, IRX5, ISG20L2, ISM1, ITGA9, ITIH5, ITM2A, ITM2B, ITSN1, JADE1, JAG1, JAK1, JARID2, JAZF1, JCAD, JPT1, JUN, KALRN, KANK1, KANK2, KAT2B, KATNAL1, KCNAB1, KCNB1, KCNE1, KCNIP2, KCNJ11, KCNJ16, KCNJ2, KCNJ8, KCNMB1, KCNT2, KCTD12, KCTD13, KCTD5, KDF1, KDM5B, KDR, KIAA0408, KIAA1614, KIF11, KIF13A, KIF14, KIF15, KIF17, KIF18A, KIF21A, KIF23, KIF24, KIF26A, KIF26B, KIF2C, KIF4A, KIF4B, KIT, KL, KLB, KLF10, KLF11, KLF13, KLF15, KLF2, KLF3, KLF4, KLF6, KLF9, KLHDC1, KLHDC8B, KLHL14, KLHL2, KLHL21, KLHL29, KLHL3, KLHL30, KLHL31, KMT2A, KNOP1, KNSTRN, KRAS, KSR1, KY, LAGE3, LAMA4, LAMC1, LAMP5, LARP6, LATS2, LCA5, LCN10, LDB2, LDB3, LEF1, LEP, LEPR, LEPROT, LETMD1, LGI4, LHCGR, LHFPL6, LHX6, LIFR, LIMA1, LIMS2, LMNB1, LMO2, LMO3, LMOD1, LMX1A, LONRF1, LOXL4, LPAR1, LPAR2, LPCAT2, LPIN1, LPL, LRCH1, LRCH2, LRP1, LRP1B, LRP4, LRRC1, LRRC15, LRRC2, LRRC34, LRRC46, LRRC56, LRRC59, LRRC8C, LRRC8E, LRRN3, LRRN4CL, LRRTM2, LSM14B, LSM4, LTAP1, LURAP1, LUZP1, LVRN, LYNX1, LYPLA2, LYVE1, MAB21L1, MACO1, MACROH2A1, MAD2L1, MAF, MAFK, MAGI1, MAL2, MAMDC2, MAML2, MAN2A2, MANEAL, MAOA, MAP1LC3B, MAP1LC3C, MAP3K3, MAP3K5, MAP3K8, MAP7, MAP7D3, MAPK13, MAPKAPK2, MARCKSL1, MARK2, MASP1, MATN2, MATN3, MAZ, MBNL1, MBNL2, MBNL3, MBOAT2, MBOAT7, MCAM, MCC, MCM10, MCM2, MCM4, MCTP1, MDFIC, MECOM, MECP2, MEDAG, MEF2C, MEIS1, MEIS2, MEOX1, MEOX2, MEST, MET, METTL1, MFAP4, MFNG, MGAT3, MGLL, MICU3, MIPOL1, MISP, MITF, MKI67, MKNK1, MLXIPL, MLYCD, MME, MMGT1, MMP1, MMP11, MMP13, MMP28, MMRN1, MMRN2, MOB3B, MOB3C, MOCS1, MORF4L2, MPDZ, MPHOSPH8, MPL, MPPED2, MPRIP, MPZ, MRAS, MRC1, MRGBP, MRGPRF, MRPL17, MRPL3, MRPL42, MSANTD2, MSI2, MSN, MSRA, MSRB3, MSX1, MTFR1L, MTHFD2, MTMR10, MTMR9, MTURN, MTUS1, MXRA7, MYB, MYCBP2, MYCT1, MYEOV, MYH11, MYL9, MYLIP, MYLK, MYO5B, MYOC, MYOCD, MYRIP, N4BP2L1, NAALAD2, NABP2, NACC1, NAT14, NATD1, NCAPG, NCAPH, NCOA1, NCOA5, NDE1, NDEL1, NDN, NDNF, NDRG2, NDRG3, NDUFAF6, NDUFB4, NECAB1, NECTIN2, NECTIN4, NEDD9, NEGR1, NEK2, NEK9, NEXN, NFAT5, NFIA, NFIB, NFIX, NGFR, NHERF1, NIBAN1, NIPSNAP1, NIPSNAP3B, NISCH, NLGN1, NLRP1, NMNAT2, NMT2, NMUR1, NNAT, NOD1, NODAL, NONO, NOTCH4, NOVA1, NPAS3, NPHP3, NPNT, NPR1, NPY2R, NR3C1, NR3C2, NR5A2, NRBF2, NREP, NRG2, NRIP2, NRN1, NRP1, NSD2, NSF, NTRK2, NUDT16L1, NUP210, NUSAP1, NWD2, NYAP1, OAF, ODF2, OGN, OLFML1, OLR1, OPTN, ORC6, OSBPL1A, OSR1, OSTC, OTUB2, OVOL1, P2RX6, P2RY14, P3H2, P3H4, P4HB, PABIR1, PACC1, PACRG, PAFAH1B1, PAGR1, PAICS, PAK4, PALM, PALM2AKAP2, PAMR1, PAPPA2, PAQR4, PARD6B, PARM1, PARN, PARP1, PAX3, PBK, PCARE, PCDH11Y, PCDH18, PCDH19, PCDH9, PCDHGA3, PCDHGA9, PCDHGB6, PCDHGB7, PCGF5, PCK1, PCLAF, PCNX1, PCSK5, PCYOX1, PDE11A, PDE1A, PDE1B, PDE1C, PDE2A, PDE3B, PDE7B, PDE8A, PDGFD, PDGFRA, PDIA4, PDIA6, PDIK1L, PDK4, PDP2, PDRG1, PDXDC1, PDZD2, PDZRN3, PEAK1, PEAR1, PECAM1, PELI1, PELI2, PER1, PER2, PFKFB3, PFKFB4, PGAP4, PGK1, PGM1, PGM5, PGP, PHACTR2, PHF24, PHF6, PHKG2, PHLDA3, PHLDB1, PHLDB2, PHYHIP, PHYHIPL, PID1, PIGM, PIGZ, PIK3R1, PIK3R2, PIMREG, PINK1, PIP4K2C, PIP4P2, PITX1, PIWIL2, PJA1, PKD2, PKDCC, PKHD1L1, PKIA, PKM, PKNOX2, PLA2R1, PLAGL1, PLCL2, PLCXD3, PLD1, PLEKHF1, PLEKHH2, PLEKHM1, PLEKHM3, PLIN1, PLIN4, PLK4, PLN, PLPP3, PLPP7, PLS3, PLSCR4, PLXNA4, PM20D1, PMM2, PNISR, PNMA8B, PNPLA2, PNRC1, POC1A, POGK, POLQ, POSTN, POU6F1, PPARA, PPARGC1A, PPM1F, PPME1, PPP1R12B, PPP1R16B, PPP1R1A, PPP1R3G, PPP2R1B, PRC1, PRCD, PRDM16, PRDM8, PRELP, PRICKLE2, PRIM2, PRIMA1, PRKAA1, PRKAR2B, PRKCA, PRKD1, PRKN, PRNP, PROCR, PROK1, PROM2, PROS1, PROX1, PRR11, PRR15L, PRRC1, PRRG1, PRRG2, PRRG3, PRRG4, PRRT4, PRSS12, PRSS8, PRUNE2, PRXL2C, PSRC1, PTBP1, PTCH1, PTCHD1, PTEN, PTGDR, PTGDR2, PTGER3, PTGER4, PTGFR, PTGIS, PTK6, PTPN14, PTPN21, PTPRB, PTPRG, PTPRM, PTPRQ, PXDC1, PYCR1, PYCR3, PYGO2, QKI, QTMAN, R3HDM1, RAB10, RAB11FIP2, RAB11FIP4, RAB12, RAB17, RAB26, RAB5IF, RAB6B, RAB8A, RABIF, RACGAP1, RAD51, RAD51AP1, RALGPS2, RAP2C, RAPGEF2, RAPGEF3, RASA3, RASD1, RASGEF1B, RASL11B, RASL12, RASSF7, RASSF8, RAVER1, RBBP8NL, RBFOX2, RBM33, RBM47, RBM8A, RBMS1, RBMS2, RBMS3, RBPMS, RBPMS2, RCAN1, RCAN2, RCBTB2, RCC1, RCC2, RECK, RELN, RELT, RETSAT, REV1, REV3L, RFC2, RFTN2, RGL1, RGMA, RGS6, RGS7BP, RHOJ, RHOQ, RHPN1, RIMKLB, RIMS3, RIPPLY3, RMI1, RMI2, RNASE4, RND3, RNF112, RNF125, RNF145, RNF150, RNF157, RNF180, RNF187, RNF217, RNF38, ROBO4, ROR1, RPS6KA1, RPS6KA2, RPS6KA3, RPUSD1, RRAGD, RRAS2, RRM2, RSPO3, RTKN2, RUMY1, RUMY2, RUMY4, RUNDC3B, RUNX1T1, RUSC1, RUSC2, RYR3, S100A14, S100B, S1PR1, SAA2, SACK1D, SACK1H, SAE1, SAMD10, SAMD12, SAMD4A, SAMD5, SAP30L, SAPCD2, SASH1, SATB1, SAV1, SBDS, SBF2, SBK1, SCARA5, SCARF1, SCHIP1, SCN11A, SCN2A, SCN2B, SCN3A, SCN3B, SCN4A, SCN4B, SCN9A, SDC1, SDHC, SEC14L1, SEC23B, SEC31B, SEC61A1, SECISBP2L, SELENOI, SEMA3A, SEMA3D, SEMA3G, SEMA4A, SEMA4B, SEMA6A, SEMA6D, SEPHS2, SERINC1, SERTM1, SESN1, SFPQ, SFRP1, SFXN2, SGCB, SGCG, SGK1, SGK2, SGO1, SH3BGRL2, SH3BP5, SH3D19, SH3GLB1, SH3KBP1, SHCBP1, SHE, SHISA3, SHMT1, SHOX, SHROOM2, SHROOM4, SHTN1, SIDT2, SIK1, SIK2, SIPA1L3, SIRPA, SKA1, SKA3, SKAP2, SKI, SKIDA1, SLAIN1, SLC12A4, SLC12A6, SLC12A8, SLC13A2, SLC14A1, SLC16A12, SLC16A2, SLC16A7, SLC17A7, SLC19A3, SLC1A7, SLC20A1, SLC22A3, SLC24A2, SLC25A22, SLC25A25, SLC25A26, SLC25A27, SLC25A30, SLC25A34, SLC25A44, SLC26A7, SLC27A1, SLC29A4, SLC2A1, SLC2A4, SLC35A2, SLC35B2, SLC35D4, SLC35G1, SLC37A1, SLC39A11, SLC39A9, SLC44A1, SLC4A4, SLC4A5, SLC50A1, SLC52A3, SLC60A1, SLC6A2, SLC9A6, SLC9A9, SLCO1C1, SLCO3A1, SLITRK2, SLITRK3, SMAD4, SMAD9, SMC4, SMG7, SMIM10, SMIM3, SMOC1, SMYD1, SMYD4, SNCA, SNCAIP, SNRK, SNRNP25, SNRPD1, SNRPE, SNTA1, SNTB2, SNX1, SNX21, SOBP, SOCS2, SOCS3, SOCS5, SOD2, SOD3, SORBS1, SORD, SOS1, SOS2, SOSTDC1, SOX12, SOX17, SOX4, SOX5, SOX6, SOX7, SPART, SPATA33, SPATS2, SPC25, SPINT1, SPINT2, SPRY1, SPRY2, SPTBN1, SRL, SRP9, SRPRB, SRPX, SRSF1, SRSF5, SRXN1, SSPN, SSTR1, SSX2IP, ST14, ST3GAL3, ST6GALNAC3, ST6GALNAC6, STARD13, STARD8, STAT5A, STAT5B, STBD1, STIL, STMN1, STON1, STRA6, STRBP, STX11, STX12, STX1A, STX7, STXBP1, STXBP6, SUCLA2, SUCO, SUMO3, SV2B, SVEP1, SWAP70, SYDE1, SYN2, SYNE1, SYNM, SYNPO, SYNPO2, SYPL2, SYT15, TACC1, TACR1, TAFA1, TAL1, TAMALIN, TANGO6, TBC1D2B, TBC1D4, TBL2, TBX15, TCEAL7, TCF15, TCF21, TCF4, TCF7L2, TCN2, TDRD10, TEAD1, TEF, TEK, TENM1, TESMIN, TET3, TFAP2A, TFE3, TFPI, TFRC, TGFBR2, TGFBR3, THRA, THRB, THRSP, THSD7A, THSD7B, TIMELESS, TIMM17A, TINAGL1, TJP1, TK1, TK2, TLE4, TLL1, TLN2, TLR4, TM4SF18, TMBIM1, TMCC3, TMED3, TMEM100, TMEM125, TMEM132C, TMEM140, TMEM170B, TMEM178A, TMEM184A, TMEM220, TMEM245, TMEM255A, TMEM37, TMEM43, TMEM47, TMEM63B, TMEM79, TMEM9, TMOD1, TMOD2, TMT1A, TMTC1, TNFAIP8, TNFRSF10D, TNFRSF1B, TNFRSF8, TNFSF12, TNIP1, TNS1, TOB2, TOM1L2, TOMM34, TOP1, TOP2A, TOR2A, TOR3A, TPD52, TPI1, TPM3, TPPP, TPRG1L, TPX2, TRAF4, TRAF7, TRAPPC14, TRARG1, TRDN, TRHDE, TRIB3, TRIM11, TRIM46, TRIM59, TRIM62, TRIP13, TRMT9B, TRPC6, TRPM3, TRPM6, TSC1, TSC22D1, TSEN34, TSHZ1, TSHZ2, TSLP, TSPAN18, TSPAN7, TSPYL2, TTC28, TTC33, TTC39A, TTC7B, TTC9, TTLL10, TUB, TUBA8, TUFT1, TWIST2, TXNIP, TYRO3, UACA, UBAP2L, UBE2I, UBE2K, UBE2Q1, UBE2V1, UBFD1, UBQLN4, UHRF1, UNC13C, UNC5B, USP25, USP44, UST, UTRN, UTS2B, VAMP2, VAMP3, VANGL1, VAV2, VAV3, VCL, VDAC1, VEGFD, VEZT, VGLL3, VIP, VIT, VLDLR, VPS13C, VPS13D, VPS37C, VSIR, VSTM4, WASF2, WASF3, WBP4, WDFY2, WDHD1, WFIKKN2, WHAMM, WIF1, WNT1, WNT10B, WNT11, WSCD1, WSCD2, XPA, XPNPEP2, XRCC2, YAP1, YARS1, YIPF6, YPEL4, ZBTB20, ZBTB4, ZBTB47, ZBTB9, ZC3H12C, ZC3H6, ZCCHC24, ZDBF2, ZDHHC17, ZDHHC2, ZEB2, ZFAND5, ZFHX4, ZFP2, ZFP36, ZFP36L1, ZFP36L2, ZFP64, ZFYVE21, ZHX3, ZNF106, ZNF25, ZNF367, ZNF423, ZNF449, ZNF468, ZNF540, ZNF544, ZNF552, ZNF559, ZNF677, ZNF93, ZNRF2, ZWILCH, ZWINT

Column: 12859_2017_1467_MOESM6_ESM.xlsx-miRNA_sponge_interactions-ceRNA1
Caption: the identified miRNA sponge modules. For the ground truth of validation, we have collected 4**6**  Experimentally validated mRNA-related miRNA sponge interactions and miRNA-target interactions with strong evidence. After removing replicate interactions, we have collected 46 experimentally validated mRNA-related miRNA sponge interactions, and 5195 experimentally validated miRNA-target interactions with strong evidence for validation. (XLSX 152 kb)
Genes (35): ABHD13, AFF1, CCDC6, CD34, CDC42, CNOT6L, COL1A1, CTBP2, DCLK1, DKK1, FN1, HIF1A, HMGA2, IGF1R, JARID2, KLF6, LRCH1, MBNL1, MTDH, NRAS, RAP1B, RB1, RBFOX2, ROCK2, RUNX1, SERINC1, SLC71A1, STAT3, TAF5, TNKS2, VAPA, VCAN, VEGFA, ZEB2, ZNF460

Column: 12859_2017_1467_MOESM6_ESM.xlsx-miRNA_sponge_interactions-ceRNA2
Genes (13): CD44, IGF1R, PDGFRA, PTEN, RAP1B, RB1, ROCK2, RUNX1, SNAI1, STAT3, TGFBR3, VCAN, VEGFA

Column: 12859_2017_1467_MOESM6_ESM.xlsx-miRNA-target_interactions-Target_Gene
Genes (2050): AACS, AANAT, ABCA1, ABCB1, ABCB11, ABCB9, ABCC1, ABCC5, ABCE1, ABCG1, ABCG2, ABHD17C, ABL1, ABL2, ABRACL, ABTB1, ACAT1, ACHE, ACSL1, ACSL4, ACTB, ACTL6A, ACVR1, ACVR1B, ACVR1C, ACVR2A, ACVR2B, ADA, ADAM10, ADAM12, ADAM17, ADAM9, ADAMTS9, ADAR, ADCY6, ADCY9, ADD3, ADGRA2, ADIPOR2, ADM, ADORA2B, AFF1, AGO1, AGO2, AGO3, AGO4, AGPAT2, AGTR1, AHR, AHRR, AIFM3, AKAP12, AKR1B10, AKR1C2, AKT1, AKT2, AKT3, ALCAM, ALDH1A1, ALDH3A1, ALDH5A1, ALDOA, ALK, ALOX12, ALPG, ALPK2, ALPL, AMACR, AMD1, AMFR, AMOTL1, ANAPC16, ANG, ANGPT2, ANGPTL1, ANGPTL4, ANK2, ANKRD13A, ANKRD46, ANLN, ANP32A, ANXA1, ANXA11, ANXA2, AP1G1, AP1S2, AP2M1, AP3B1, AP3M2, APAF1, APC, APH1A, API5, APOA5, APOE, APP, AQP1, AQP3, AQP4, AR, ARC, AREG, ARF1, ARHGAP12, ARHGAP19, ARHGAP26, ARHGAP32, ARHGAP5, ARHGDIA, ARHGDIB, ARHGEF19, ARID1A, ARID2, ARID3A, ARID3B, ARID4B, ARL15, ARL2, ARL4C, ARL5A, ARL6IP5, ARMC2, ARNT, ARPC5, ARRB1, ARTN, ASAP1, ASCL1, ASF1B, ASPH, ASZ1, ATAD2, ATAT1, ATF1, ATF3, ATF4, ATF6, ATG12, ATG14, ATG16L1, ATG2B, ATG4C, ATG4D, ATG5, ATM, ATP1A2, ATP1B1, ATP2A2, ATP4A, ATP5F1B, ATP6V1B2, ATP7A, ATR, ATRX, ATXN1, AURKB, AVEN, AXIN2, AXL, AZIN1, BACE1, BACH1, BAG1, BAG4, BAK1, BAMBI, BANP, BAP1, BARD1, BASP1, BAX, BBC3, BCL10, BCL11A, BCL2, BCL2L1, BCL2L10, BCL2L11, BCL2L2, BCL3, BCL6, BCL9, BDKRB2, BDNF, BECN1, BIRC2, BIRC5, BIRC7, BLCAP, BMAL1, BMF, BMI1, BMP1, BMP2, BMP4, BMP6, BMP7, BMPR1A, BMPR1B, BMPR2, BNIP2, BNIP3, BNIP3L, BRAF, BRCA1, BRCA2, BRD3, BRD7, BRPF3, BSG, BTBD3, BTC, BTG1, BTG2, BTG3, BTK, BTRC, BUB1, C11orf65, C1QBP, C3orf18, CA2, CAB39, CACNA1C, CADM1, CALCR, CALM3, CALN1, CAMK2G, CAMK4, CAMTA1, CAND1, CAPRIN1, CARD10, CARD11, CARHSP1, CARM1, CASK, CASP14, CASP2, CASP3, CASP7, CASP8, CASP8AP2, CASP9, CASR, CASZ1, CAT, CAV1, CAV2, CBFB, CBL, CBLL1, CBX7, CCDC43, CCDC88A, CCKBR, CCL1, CCL2, CCL20, CCL22, CCL26, CCL3, CCL4, CCL5, CCL7, CCL8, CCN1, CCN2, CCN5, CCNA1, CCNA2, CCNB1, CCND1, CCND2, CCND3, CCNE1, CCNE2, CCNF, CCNG1, CCNJ, CCNL1, CCNT1, CCNT2, CCP110, CCR6, CCR7, CD151, CD22, CD24, CD274, CD276, CD28, CD34, CD38, CD40, CD40LG, CD44, CD46, CD68, CD82, CD8A, CD9, CD93, CD99, CDC14A, CDC25A, CDC25B, CDC25C, CDC27, CDC34, CDC42, CDC6, CDC7, CDH1, CDH11, CDH2, CDH5, CDK1, CDK13, CDK19, CDK2, CDK2AP1, CDK4, CDK6, CDK8, CDK9, CDKN1A, CDKN1B, CDKN1C, CDKN2A, CDKN2C, CDS2, CDX1, CDX2, CDYL, CEACAM6, CEBPA, CEBPB, CELF2, CEMIP2, CEP19, CEP41, CEP83, CERS2, CFH, CFL2, CFTR, CHD1, CHEK1, CHEK2, CHL1, CHMP2B, CHORDC1, CHRM1, CHUK, CIAPIN1, CIP2A, CISH, CKAP5, CKS2, CLCN3, CLDN1, CLDN18, CLEC5A, CLIC4, CLINT1, CLOCK, CLU, CNN3, CNOT6L, CNR2, CNTFR, COL10A1, COL15A1, COL16A1, COL1A1, COL1A2, COL21A1, COL3A1, COL4A1, COL4A2, COL4A4, COL5A1, COL5A2, COL5A3, COL7A1, COPS6, COPS8, CORO1A, COXFA4, CPEB1, CPEB2, CPEB3, CPEB4, CPNE3, CPT1A, CREB1, CREB5, CREBBP, CREBZF, CREG1, CRIM1, CRK, CRKL, CROT, CSE1L, CSF1, CSF1R, CSNK1A1, CSNK2A1, CSNK2A2, CTBP1, CTBP2, CTCF, CTDSP1, CTDSP2, CTDSPL, CTHRC1, CTNNB1, CTNNBIP1, CTNND1, CTSC, CUL2, CUL5, CXCL12, CXCL2, CXCL8, CXCR4, CYB5A, CYBB, CYLD, CYP11B2, CYP19A1, CYP1B1, CYP24A1, CYP2C8, CYP2J2, CYP2U1, CYP3A4, CYP7A1, DAAM2, DAB2, DAB2IP, DACH1, DACT3, DAPK1, DAXX, DAZAP2, DCBLD2, DCUN1D2, DCX, DDAH1, DDC, DDIT3, DDIT4, DDR1, DDX17, DDX3X, DDX53, DDX6, DEDD, DENND10, DERL1, DET1, DFFA, DGAT1, DGUOK, DHFR, DHX40, DICER1, DIMT1, DIO1, DIRAS3, DKK1, DKK2, DKK3, DLC1, DLG5, DLL1, DLL4, DLX5, DMD, DMTF1, DNAJA4, DNAJB11, DNAJC27, DND1, DNMT1, DNMT3A, DNMT3B, DNPEP, DOCK1, DOCK3, DOCK4, DOCK5, DOCK7, DOHH, DPYD, DPYSL2, DR1, DRAM1, DRD1, DRD2, DSC2, DSTYK, DTD1, DTL, DUSP1, DUSP10, DUSP2, DUSP4, DUSP5, DUSP6, DVL2, DYRK1A, DYRK2, E2F1, E2F2, E2F3, E2F5, E2F6, ECT2, EDEM1, EDN1, EDNRA, EED, EEF1A2, EFEMP2, EFNA1, EFNA3, EFNB1, EFNB2, EGFL7, EGFR, EGLN2, EGLN3, EGR1, EGR2, EHD2, EID1, EIF2S3, EIF4A1, EIF4A2, EIF4E, EIF4EBP1, EIF4G1, EIF5A2, ELAVL1, ELAVL4, ELF4, ELF5, ELK3, ELMO2, ELN, ELOVL6, EMSY, ENPEP, ENTPD4, EOMES, EP300, EPAS1, EPB41L3, EPHA2, EPHA4, EPHA5, EPHB1, EPHB2, EPHB4, EPN2, EPO, EPOR, ERBB2, ERBB3, ERBB4, ERBIN, ERCC3, ERCC4, ERCC8, ERG, ERGIC3, ERN1, ERRFI1, ESD, ESR1, ESR2, ESRRA, ESRRG, ETS1, ETS2, ETV1, EWSR1, EXOSC2, EYA1, EYA2, EYA3, EYA4, EZH2, EZR, F11R, FABP3, FABP4, FADD, FAF1, FAIM, FAM117B, FAM135A, FAM162A, FAM177A1, FAM199X, FAM3C, FAM91A1, FANCA, FANCG, FAS, FASLG, FASN, FBLN5, FBN1, FBXO31, FBXO32, FBXW7, FCGR2B, FEN1, FERMT2, FGA, FGB, FGF2, FGF20, FGF7, FGF8, FGF9, FGFR1, FGFR2, FGFR3, FGFRL1, FGG, FHIP2B, FHIT, FIS1, FKBP5, FLI1, FLOT1, FLT1, FLT3, FLT4, FMN2, FMNL2, FMNL3, FMOD, FMR1, FN1, FNDC3B, FOS, FOSL1, FOXA2, FOXC1, FOXD1, FOXF2, FOXJ3, FOXL2, FOXM1, FOXN1, FOXN3, FOXO1, FOXO3, FOXO4, FOXP1, FOXP3, FRS2, FSCN1, FSTL1, FTL, FUNDC1, FUNDC2, FURIN, FUT2, FUT4, FUT8, FXN, FYN, FZD1, FZD3, FZD4, FZD7, FZD8, G6PC1, G6PC3, G6PD, GAB2, GADD45A, GALNT10, GALNT7, GAPDH, GAS1, GATA2, GATA3, GATA4, GATA6, GATM, GBP2, GCM1, GCSAM, GDAP1, GDF5, GEMIN4, GIT1, GJA1, GLI1, GLI2, GLIPR1, GLUL, GMFB, GMNN, GNAI1, GNAI2, GNG13, GOLM1, GPC1, GPC3, GPC4, GPC5, GPD1L, GPD2, GPM6B, GPR137B, GPR78, GPR85, GPS1, GPX2, GRB10, GRB2, GRIA1, GRIA2, GRIA3, GRIN2A, GRM4, GRM7, GRN, GSK3B, GSR, GSS, GSTP1, GYS1, H2AC7, H2AX, H3C4, HAND2, HAS2, HBEGF, HBP1, HCN2, HCN4, HDAC1, HDAC11, HDAC2, HDAC4, HDAC6, HDAC7, HDGF, HECTD2, HECW2, HES1, HFE, HGF, HGS, HIF1A, HIF1AN, HIF3A, HIPK1, HIPK2, HIPK3, HIVEP1, HIVEP2, HK2, HLA-G, HLTF, HMBOX1, HMGA1, HMGA2, HMGB1, HMGB2, HMGB3, HMGN2, HMOX1, HMX1, HNF1A, HNF4A, HNRNPA2B1, HNRNPA3, HNRNPD, HNRNPK, HOXA1, HOXA10, HOXA5, HOXA7, HOXA9, HOXB3, HOXB4, HOXB5, HOXB7, HOXB8, HOXC8, HOXD10, HOXD8, HPGD, HPSE, HRAS, HRH1, HS3ST2, HSD17B1, HSF2, HSP90B1, HSPA1B, HSPA4, HSPA5, HSPB2, HSPB6, HSPD1, HSPG2, HTATIP2, HTR1A, HTR1B, HTR2C, HTR3E, IARS1, ICAM1, ICAM2, ID1, ID2, ID4, IDH1, IDH2, IER5, IFI27, IFIT1, IFIT2, IFITM1, IFITM5, IFNB1, IFNG, IFNGR1, IFT38, IGF1, IGF1R, IGF2, IGF2BP1, IGF2BP2, IGF2R, IGFBP1, IGFBP2, IGFBP3, IGFBP5, IKBKB, IKBKE, IKZF2, IKZF3, IKZF4, IL10, IL11, IL13, IL13RA1, IL17RB, IL18, IL1A, IL1B, IL1RAPL1, IL2, IL24, IL32, IL6, IL6R, ILK, IMPA1, IMPDH1, IMPDH2, ING1, ING4, INHBB, INPP5A, INPP5D, INPP5F, INPPL1, INSIG1, INSR, INTS6, IQGAP1, IRAK1, IRAK2, IRAK3, IRAK4, IRF1, IRF2, IRF4, IRF5, IRS1, IRS2, ISCU, ISL1, ITCH, ITGA11, ITGA5, ITGA6, ITGA9, ITGB1, ITGB3, ITGB8, ITPR1, ITSN1, JADE1, JAG1, JAK1, JAK2, JMY, JPH2, JPT1, JUN, JUNB, JUND, KAT2B, KBTBD2, KCMF1, KCNE1, KCNH1, KCNH2, KCNJ10, KCNJ2, KCNMA1, KCNQ1, KCNQ2, KCNQ5, KDM1A, KDM3A, KDM4A, KDM6B, KDR, KEAP1, KHSRP, KIF20B, KIF23, KIF2A, KIF5B, KIT, KL, KLB, KLF11, KLF13, KLF17, KLF2, KLF3, KLF4, KLF5, KLF6, KLF9, KLHL11, KLHL20, KLHL5, KLK10, KLK6, KMT2A, KMT5A, KPNB1, KRAS, KREMEN1, KREMEN2, KRT5, KRTAP5-9, KSR1, L1CAM, LAMB3, LAMC1, LAMC2, LAMP1, LAMTOR5, LARP4, LASP1, LATS2, LCN2, LCOR, LCORL, LDHA, LDHB, LDLR, LDOC1, LEF1, LEFTY1, LEFTY2, LFNG, LGALS1, LGALS3, LGALS3BP, LGR5, LHCGR, LIF, LIFR, LIMK1, LIN28A, LIN28B, LIN7A, LIPA, LMNB2, LMO2, LNX2, LOX, LOXL2, LOXL4, LPAR1, LPL, LPP, LRG1, LRIF1, LRP1, LRP6, LRRC32, LRRC4, LRRC59, LRRC8A, LRRFIP1, LRRK2, LSP1, LTF, LYPLA2, LZTS1, M6PR, MACC1, MAD2L1, MAFB, MAGEA12, MAGEA2, MAGEA3, MAGEA6, MAGI2, MAN1B1, MAOA, MAP1A, MAP1LC3B, MAP2K1, MAP2K3, MAP2K4, MAP2K6, MAP2K7, MAP3K10, MAP3K11, MAP3K12, MAP3K14, MAP3K2, MAP3K5, MAP3K7, MAP3K8, MAP3K9, MAP4K3, MAP4K4, MAP7, MAPK1, MAPK11, MAPK14, MAPK3, MAPK4, MAPK7, MAPK8, MAPK9, MAPRE1, MAPT, MARCKS, MARF1, MARK2, MASTL, MAT1A, MAT2A, MAT2B, MATR3, MAX, MAZ, MBD1, MBD2, MBNL2, MBNL3, MCAM, MCC, MCL1, MCM10, MCM2, MCM3, MCM5, MCM8, MDM2, MDM4, MECP2, MED1, MED13, MEF2A, MEF2C, MEF2D, MEGF9, MEIS1, MEIS2, MEN1, MEOX2, MEPE, MERTK, MEST, MET, MFF, MFN2, MGMT, MICA, MID1, MIF, MIS12, MITF, MIXL1, MKI67, MLEC, MLH1, MMD, MMP1, MMP10, MMP11, MMP12, MMP13, MMP14, MMP16, MMP2, MMP24, MMP7, MMP9, MN1, MNT, MOAP1, MORC3, MPL, MPRIP, MRGPRF, MRPL18, MRPS27, MSC, MSH2, MSH3, MSH6, MSMO1, MSN, MT-CO1, MT-CO2, MT-ND1, MT2A, MTA1, MTA2, MTA3, MTAP, MTCH2, MTDH, MTHFD1, MTMR14, MTMR3, MTMR6, MTOR, MTPN, MTSS1, MTTP, MUC1, MUC4, MXD1, MXI1, MYB, MYBL1, MYBL2, MYC, MYCBP, MYCN, MYD88, MYH1, MYH2, MYH4, MYH9, MYL9, MYLIP, MYLK, MYO10, MYO5A, MYO6, MYT1, MZB1, N4BP1, NABP1, NAIP, NAMPT, NANOG, NARS1, NASP, NAV3, NCAM1, NCAPG, NCOA1, NCOA3, NCOR2, NCSTN, NDRG1, NDRG2, NDST1, NECTIN1, NEDD9, NEK2, NEK6, NEO1, NES, NET1, NEUROD1, NEUROG1, NF1, NF2, NFAT5, NFATC1, NFATC2, NFATC2IP, NFATC3, NFE2L2, NFIA, NFIB, NFIL3, NFIX, NFKB1, NFKBIA, NFKBIZ, NFYB, NFYC, NID1, NIPSNAP1, NKIRAS2, NKRF, NKX3-1, NLK, NNAT, NOB1, NOD2, NODAL, NOMO1, NOS2, NOS3, NOTCH1, NOTCH2, NOTCH3, NOTCH4, NOVA1, NPAS3, NPAT, NPC1, NPEPL1, NPNT, NPR1, NPTX1, NR0B1, NR0B2, NR1H3, NR1H4, NR1I2, NR2C2, NR2E1, NR2F2, NR3C1, NR3C2, NR4A2, NR5A2, NRAS, NRIP1, NRP1, NRP2, NSD3, NSUN5, NT5C3A, NTF3, NTM, NTN4, NTRK2, NTRK3, NUAK1, NUDT1, NUMB, NUMBL, OLFM4, OLR1, ONECUT2, OPRM1, OSBPL2, OSBPL8, OSCP1, OSTF1, OSTM1, OTUB1, OTUD7B, OXR1, P2RX7, P4HA1, P4HB, PA2G4, PABPC1, PAK1, PAK2, PAK4, PALD1, PALS1, PAPPA, PARD3, PARD6A, PARP1, PARP8, PAX3, PAX6, PAX7, PBX1, PBX2, PBX3, PBXIP1, PCBP1, PCBP2, PCDH9, PCGF5, PCK1, PCNA, PCTP, PDCD2, PDCD4, PDE3A, PDGFA, PDGFB, PDGFC, PDGFRA, PDGFRB, PDIA3, PDK1, PDLIM5, PDLIM7, PDPN, PDS5B, PEA15, PEBP1, PER1, PFKP, PFN1, PGD, PGR, PGRMC1, PHB1, PHC2, PHF10, PHF14, PHLPP1, PHLPP2, PIAS3, PIEZO1, PIGF, PIK3C2A, PIK3CA, PIK3CD, PIK3CG, PIK3R1, PIK3R2, PIK3R3, PIM1, PIN1, PITPNC1, PITX3, PKD1, PKD2, PKIA, PKM, PKN2, PLA2G4B, PLAG1, PLAT, PLAU, PLD2, PLK1, PLK2, PLOD3, PLXNB1, PMAIP1, PNP, PODXL, POGK, POLD1, POLR1H, POLR3G, POMC, PON1, POR, POU3F2, POU4F2, POU5F1, PPA1, PPARA, PPARG, PPARGC1A, PPIF, PPIG, PPM1D, PPP1CA, PPP1R10, PPP1R13B, PPP1R13L, PPP2CB, PPP2R2A, PPP2R5A, PPP2R5C, PPP2R5E, PPP3CA, PRAP1, PRDM1, PRDM16, PRDM4, PRDX1, PRDX3, PRDX6, PREX2, PRKAA1, PRKAB1, PRKACB, PRKAR1A, PRKCD, PRKCE, PRKDC, PRKG1, PRKRA, PRMT5, PRODH, PROM1, PROS1, PROX1, PRP4K, PRPF38A, PRRT2, PRRX1, PRTG, PSAP, PSIP1, PSMA3, PSMD10, PSME3, PTBP1, PTBP2, PTBP3, PTCH1, PTEN, PTGER2, PTGER4, PTGES2, PTGS2, PTHLH, PTK2, PTK2B, PTMA, PTMS, PTP4A1, PTP4A2, PTP4A3, PTPA, PTPN1, PTPN11, PTPN12, PTPN13, PTPN2, PTPN22, PTPN23, PTPN7, PTPN9, PTPRD, PTPRF, PTPRJ, PTPRK, PTPRM, PTPRN2, PTPRO, PTPRT, PTTG1, PTX3, PUM2, PURA, PXDN, PXN, QKI, QRSL1, RAB11FIP1, RAB11FIP2, RAB13, RAB14, RAB15, RAB18, RAB1A, RAB1B, RAB21, RAB22A, RAB23, RAB27A, RAB34, RAB3B, RAB40B, RAB40C, RAB5A, RAB6B, RABEP1, RAC1, RACGAP1, RAD17, RAD23B, RAD51, RAD52, RAF1, RALA, RAN, RAP1A, RAP1B, RAP2A, RAPGEF2, RAPH1, RARB, RARG, RASA1, RASD1, RASGRF1, RASGRP1, RASSF1, RASSF2, RASSF8, RAVER2, RAX, RB1, RB1CC1, RBBP4, RBFOX2, RBL1, RBL2, RBM8A, RBMXL1, RBP2, RBX1, RCBTB1, RCC2, RCOR1, RCOR3, RDH10, RDX, RECK, REG4, RELA, RELN, REPIN1, RERE, REST, RET, REV1, REV3L, RFFL, RFX6, RGMA, RGS2, RGS4, RGS5, RHO, RHOA, RHOB, RHOBTB1, RHOC, RHOG, RHOT1, RHOU, RICTOR, RIGI, RIN2, RMND5A, RNASEL, RND1, RND3, RNF11, RNF123, RNF2, ROBO1, ROBO2, ROCK1, ROCK2, RORA, RORC, RPS23, RPS6KA1, RPS6KA5, RPS6KB1, RPS7, RRAS, RRAS2, RREB1, RRM2, RTKN, RTN4, RUNX1, RUNX2, RUNX3, RXRA, S100A1, S100A8, S100A9, S100B, S100PBP, S1PR1, SALL4, SAP30L, SAPCD2, SATB1, SATB2, SCARB1, SCNN1A, SCRIB, SDC1, SDC4, SDCBP, SDHD, SEC23A, SEC24D, SECISBP2, SEL1L, SELE, SEMA6A, SEMA7A, SENP1, SEPTIN10, SEPTIN7, SERBP1, SERINC3, SERINC5, SERP1, SERPINA3, SERPINB5, SERPINB9, SERPINE1, SERPINF2, SERPINH1, SERPINI1, SET, SETD2, SFPQ, SFRP1, SFRP2, SGMS2, SGPL1, SH3BGRL, SH3GL1, SH3GL2, SH3PXD2A, SHANK2, SHC1, SHMT2, SIAH1, SIKE1, SIRPA, SIRT1, SIRT2, SIRT7, SIX1, SIX2, SKI, SKP2, SLAIN1, SLC11A2, SLC15A1, SLC16A1, SLC16A2, SLC1A1, SLC25A5, SLC26A3, SLC2A1, SLC2A3, SLC2A4, SLC39A8, SLC40A1, SLC45A3, SLC6A4, SLC6A6, SLC7A1, SLC7A11, SLC7A5, SLC7A6, SLC8A1, SLIT3, SLITRK1, SLPI, SMAD1, SMAD2, SMAD3, SMAD4, SMAD5, SMAD7, SMARCA2, SMARCA4, SMARCA5, SMARCB1, SMARCC1, SMARCD1, SMARCD3, SMC1A, SMN1, SMO, SMR3B, SMURF1, SMYD3, SNAI1, SNAI2, SNAI3, SNAP25, SNCA, SNCG, SND1, SNX1, SNX30, SOCS1, SOCS2, SOCS3, SOCS4, SOCS5, SOCS6, SOCS7, SOD1, SOD2, SOD3, SOS1, SOST, SOX17, SOX2, SOX4, SOX5, SOX6, SOX7, SOX9, SP1, SP2, SP3, SP4, SP7, SPARC, SPDEF, SPHK1, SPI1, SPP1, SPRED1, SPRY2, SRC, SRCIN1, SREBF1, SREBF2, SRF, SRGAP1, SRGAP2, SRSF1, SRSF10, SRSF11, SSRP1, SSX2IP, ST14, ST7L, STARD13, STAT1, STAT3, STAT4, STAT5A, STAT5B, STAT6, STK11, STK3, STK4, STK40, STMN1, STX16, STX1A, SUFU, SULF1, SULT1A1, SULT1E1, SUZ12, SWAP70, SYCP1, SYNCRIP, SYT1, TAB1, TAB2, TAB3, TAC1, TACC3, TACSTD2, TAF5L, TAF9B, TAGLN2, TAL1, TAP1, TAX1BP1, TBC1D1, TBC1D14, TBC1D2, TBC1D9, TBCCD1, TBK1, TBX19, TBX21, TBX3, TBXA2R, TBXAS1, TCEAL1, TCEAL7, TCF12, TCF21, TCF3, TCF4, TCF7L1, TCL1A, TDG, TEK, TERF1, TERT, TET1, TET2, TET3, TEX261, TF, TFAM, TFAP2C, TFDP2, TFF1, TFF2, TFPI2, TFRC, TGFA, TGFB1, TGFB2, TGFB3, TGFBI, TGFBR1, TGFBR2, TGFBR3, TGFBRAP1, TGIF1, TGIF2, TGM2, TH, THAP2, THBS1, THBS2, THRB, TIAM1, TICAM1, TIMM8A, TIMP1, TIMP2, TIMP3, TIRAP, TJAP1, TJP1, TJP2, TKT, TLE1, TLE4, TLN2, TLR2, TLR3, TLR4, TLR7, TM4SF1, TM6SF1, TM9SF3, TMC7, TMED7, TMEM54, TMEM88, TMEM9B, TMPRSS3, TMSB4X, TNC, TNF, TNFAIP1, TNFAIP3, TNFRSF10B, TNFRSF11A, TNFSF10, TNFSF11, TNFSF12, TNFSF13, TNIP1, TNRC6A, TNRC6B, TOB1, TOB2, TOM1, TOP1, TOPORS, TOX, TP53, TP53BP1, TP53BP2, TP53I11, TP53INP1, TP63, TP73, TPD52, TPD52L2, TPM1, TPM3, TPPP3, TPRG1, TRA2B, TRAF2, TRAF3, TRAF4, TRAF6, TRAK1, TRIB1, TRIB2, TRIB3, TRIM13, TRIM2, TRIM68, TRIM71, TRIP13, TRPC5, TRPM3, TRPS1, TSC1, TSC22D3, TSG101, TSHZ3, TSPAN1, TSPAN14, TSPAN6, TSPYL2, TTK, TTN, TUBB3, TUBB4B, TUSC2, TUT4, TWF1, TWIST1, TWIST2, TXNIP, TXNRD2, TYMS, UBA2, UBAP1, UBAP2, UBASH3B, UBE2C, UBE2I, UBE2Q1, UBQLN1, UCP2, UHRF1, UHRF2, ULBP2, UNG, UQCRFS1, USF2, USP1, USP14, USP25, USP4, USP47, USP9X, UTRN, UVRAG, VAC14, VAMP2, VASH1, VASP, VAV2, VCAM1, VDAC1, VDR, VEGFA, VEGFC, VEZT, VGLL4, VHL, VIM, VKORC1, VLDLR, VMP1, VOPP1, VPS18, VPS35L, VPS4B, VPS51, VSNL1, WASF2, WASF3, WBP1L, WDR37, WDR4, WDR77, WEE1, WIF1, WNK1, WNK4, WNT1, WNT10B, WNT2, WNT2B, WNT3A, WNT4, WNT5A, WNT7A, WNT9B, WWC1, WWP1, XBP1, XIAP, XPO6, XRCC2, XRCC6, YAP1, YBX1, YBX3, YES1, YOD1, YWHAG, YWHAZ, YY1, YY1AP1, ZAP70, ZBTB10, ZBTB18, ZBTB2, ZBTB4, ZDHHC9, ZEB1, ZEB2, ZFAND4, ZFP36, ZFPM1, ZFPM2, ZHX1, ZHX2, ZIC3, ZMPSTE24, ZNF148, ZNF215, ZNF217, ZNF254, ZNF28, ZNF395, ZNF611, ZNF652, ZNF763, ZNF804A, ZNFX1, ZNRD2, ZWINT, ZYX
